Paper: PMC4814262
Source: Rummagene, which extracts columns of genes from supplementary tables. Genes are given as human symbols even where the study used another organism, and not in the table's order.

Column: CAS-107-347.nxml--Transporter
Caption: Among the transporters from system L for large neutral amino acids, LAT**1**  Transport of [14C]FAMT and [14C]Met by amino acid transportersSLC7A5SLC7A8SLC43A1SLC43A2SLC16A10SLC6A19SLC6A14SLC7A7SLC7A6SLC1A4SLC1A5SLC38A1SLC38A2SLC38A3SLC38A4SLC38A5
Genes (9): SLC43A2 SLC38A4 SLC38A1 LAT2 SLC1A5 SLC38A3 SLC38A5 SLC1A4 SLC38A2
